Paper: PMC3372090
Gene lists read by software from the paper's tables and supplementary files (Rummagene). Names were converted to human gene symbols, whatever the organism studied; row order is not kept.

Column: fphar-03-00112.nxml--Gene
Caption: in epilepsy, hemiplegic migraine, long QT (LQT) syndrome, paramyotonia congenita, and periodic paralyzes (Table **1**)  Voltage sensor mutations in K+, Na+, and Ca2+ channelopathiesKCNQ1KCNQ2KCNH2SCN1ASCN4ASCN5ACACNA1SCACNA1A
Genes (8): CACNA1A, CACNA1S, KCNH2, KCNQ1, KCNQ2, SCN1A, SCN4A, SCN5A
